Paper: PMC8511530
Gene lists read by software from the paper's tables and supplementary files (Rummagene). Names were converted to human gene symbols, whatever the organism studied; row order is not kept.

Column: Table2.docx-0-Target_name
Caption: Click here for additional data file
Genes (85): ACHE, ACTA2, ACTB, ADRA1D, ADRA2A, ADRA2B, ADRA2C, ADRB1, ADRB2, AR, C3, C5, CA2, CASP3, CCL11, CCL2, CCL3, CCNA2, CCND3, CCR3, CD14, CD247, CD80, CD86, CDK2, CDKN1A, CHEK1, COL1A1, COL3A1, CTRB1, DPEP1, DPP4, DUOX2, EIF6, ESR1, ESR2, F2, F7, GSK3B, HMOX1, ICAM1, IDO1, IKBKB, IL2, IL4, IL5, IL6, KCNH2, KDR, LBP, LTA4H, MAOB, MAPK1, MAPK14, MAPK3, MGAM, MMP2, NCOA2, NF1, NFATC3, NOS2, NPPA, PAWR, PIM1, PLAT, PLAU, PPARG, PRKCB, PRSS1, PTGS1, PTGS2, RELA, RYR2, SERPINE1, SNCA, SOD1, SPZ1, STAT1, TGFB1, THBD, TIMP1, TNF, VCAM1, VEGFA, XDH
